Source: Rummagene, which extracts columns of genes from supplementary tables. Genes are given as human symbols even where the study used another organism, and not in the table's order.

Genes (36): COXFA4, COXFA4L2, NDUFA1, NDUFA10, NDUFA11, NDUFA2, NDUFA3, NDUFA5, NDUFA6, NDUFA7, NDUFA8, NDUFA9, NDUFAB1, NDUFB1, NDUFB10, NDUFB2, NDUFB3, NDUFB4, NDUFB5, NDUFB6, NDUFB7, NDUFB8, NDUFB9, NDUFC1, NDUFC2, NDUFS1, NDUFS2, NDUFS3, NDUFS4, NDUFS5, NDUFS6, NDUFS7, NDUFS8, NDUFV1, NDUFV2, NDUFV3
Column: mjy039_supplementary_table_s3.xlsx-Pathway_genes-Complex_I
Caption: aminoacyl-tRNA synthesis, nucleotide synthesis, base-excision repair, and glyoxylate and dicarboxylate metabolism, as shown in **Supplementary Table S3**  Click here for additional data file

Genes (9): CYC1, UQCR10, UQCR11, UQCRB, UQCRC1, UQCRC2, UQCRFS1, UQCRH, UQCRHL
Column: mjy039_supplementary_table_s3.xlsx-Pathway_genes-Complex_III
Caption: aminoacyl-tRNA synthesis, nucleotide synthesis, base-excision repair, and glyoxylate and dicarboxylate metabolism, as shown in **Supplementary Table S3**  Click here for additional data file

Genes (21): COX10, COX11, COX15, COX17, COX4I1, COX4I2, COX5A, COX5B, COX6A1, COX6A2, COX6B1, COX6B2, COX6C, COX7A1, COX7A2, COX7A2L, COX7B, COX7B2, COX7C, COX8A, COX8C
Column: mjy039_supplementary_table_s3.xlsx-Pathway_genes-Complex_IV
Caption: aminoacyl-tRNA synthesis, nucleotide synthesis, base-excision repair, and glyoxylate and dicarboxylate metabolism, as shown in **Supplementary Table S3**  Click here for additional data file

Genes (15): ATP5F1A, ATP5F1B, ATP5F1C, ATP5F1D, ATP5F1E, ATP5MC1, ATP5MC2, ATP5MC3, ATP5ME, ATP5MF, ATP5MG, ATP5PB, ATP5PD, ATP5PF, ATP5PO
Column: mjy039_supplementary_table_s3.xlsx-Pathway_genes-Complex_V
Caption: aminoacyl-tRNA synthesis, nucleotide synthesis, base-excision repair, and glyoxylate and dicarboxylate metabolism, as shown in **Supplementary Table S3**  Click here for additional data file

Genes (30): B3GNT6, B4GALT5, C1GALT1, C1GALT1C1, GALNT1, GALNT10, GALNT11, GALNT12, GALNT13, GALNT14, GALNT15, GALNT16, GALNT17, GALNT18, GALNT2, GALNT3, GALNT4, GALNT5, GALNT6, GALNT7, GALNT8, GALNT9, GALNTL5, GALNTL6, GCNT1, GCNT3, GCNT4, ST3GAL1, ST3GAL2, ST6GALNAC1
Column: mjy039_supplementary_table_s3.xlsx-Pathway_genes-O-linked_glycan
Caption: aminoacyl-tRNA synthesis, nucleotide synthesis, base-excision repair, and glyoxylate and dicarboxylate metabolism, as shown in **Supplementary Table S3**  Click here for additional data file

Genes (46): ALG1, ALG10, ALG10B, ALG11, ALG12, ALG13, ALG14, ALG2, ALG3, ALG5, ALG6, ALG8, ALG9, B4GALT1, B4GALT2, B4GALT3, DAD1, DDOST, DOLPP1, DPAGT1, DPM1, DPM2, DPM3, FUT8, GANAB, MAN1A1, MAN1A2, MAN1B1, MAN1C1, MAN2A1, MAN2A2, MGAT1, MGAT2, MGAT3, MGAT4A, MGAT4B, MGAT5, MGAT5B, MOGS, RFT1, RPN1, RPN2, ST6GAL1, STT3A, STT3B, TUSC3
Column: mjy039_supplementary_table_s3.xlsx-Pathway_genes-N-linked_glycan
Caption: aminoacyl-tRNA synthesis, nucleotide synthesis, base-excision repair, and glyoxylate and dicarboxylate metabolism, as shown in **Supplementary Table S3**  Click here for additional data file

Genes (12): HAMP, HBA1, HBD, HBE1, HBG1, HBG2, LTF, PXDNL, TF, TFRC, TST, XDH
Column: mjy039_supplementary_table_s3.xlsx-Pathway_genes-ECM_iron-containing_protein
Caption: aminoacyl-tRNA synthesis, nucleotide synthesis, base-excision repair, and glyoxylate and dicarboxylate metabolism, as shown in **Supplementary Table S3**  Click here for additional data file

Genes (37): AARS1, AARS2, CARS1, CARS2, DARS1, DARS2, EARS2, EPRS1, FARS2, FARSA, FARSB, HARS1, HARS2, IARS1, IARS2, KARS1, LARS1, LARS2, MARS2, MTFMT, NARS1, NARS2, PARS2, PSTK, RARS1, RARS2, SARS2, SEPSECS, TARS1, TARS2, TARS3, VARS1, VARS2, WARS1, WARS2, YARS1, YARS2
Column: mjy039_supplementary_table_s3.xlsx-Pathway_genes-KEGG_AMINOACYL_TRNA_BIOSYNTHESIS
Caption: aminoacyl-tRNA synthesis, nucleotide synthesis, base-excision repair, and glyoxylate and dicarboxylate metabolism, as shown in **Supplementary Table S3**  Click here for additional data file

Genes (33): APEX1, APEX2, FEN1, HMGB1, LIG1, LIG3, MBD4, MPG, MUTYH, NEIL1, NEIL2, NEIL3, NTHL1, OGG1, PARP1, PARP2, PARP3, PARP4, PCNA, POLB, POLD1, POLD2, POLD3, POLD4, POLE, POLE2, POLE3, POLE4, POLL, SMUG1, TDG, UNG, XRCC1
Column: mjy039_supplementary_table_s3.xlsx-Pathway_genes-KEGG_BASE_EXCISION_REPAIR
Caption: aminoacyl-tRNA synthesis, nucleotide synthesis, base-excision repair, and glyoxylate and dicarboxylate metabolism, as shown in **Supplementary Table S3**  Click here for additional data file

Genes (16): ACO1, ACO2, AFMID, CS, GLYCTK, GRHPR, HAO1, HAO2, HYI, MDH1, MDH2, MTHFD1, MTHFD1L, MTHFD2, MTHFD2L, PGP
Column: mjy039_supplementary_table_s3.xlsx-Pathway_genes-KEGG_GLYOXYLATE_AND_DICARBOXYLATE_METABOLISM
Caption: aminoacyl-tRNA synthesis, nucleotide synthesis, base-excision repair, and glyoxylate and dicarboxylate metabolism, as shown in **Supplementary Table S3**  Click here for additional data file

Genes (55): B3GALT6, B3GAT1, B3GAT2, B3GAT3, B3GNT2, B3GNT7, B4GALT1, B4GALT2, B4GALT3, B4GALT4, B4GALT7, CHPF, CHPF2, CHST1, CHST11, CHST12, CHST13, CHST14, CHST15, CHST2, CHST3, CHST4, CHST6, CHST7, CHSY1, CHSY3, CSGALNACT1, CSGALNACT2, DSE, EXT1, EXT2, EXTL1, EXTL2, EXTL3, FUT8, GLCE, HS2ST1, HS3ST1, HS3ST2, HS3ST3A1, HS3ST3B1, HS3ST5, HS6ST1, HS6ST2, HS6ST3, NDST1, NDST2, NDST3, NDST4, ST3GAL1, ST3GAL2, ST3GAL3, UST, XYLT1, XYLT2
Column: mjy039_supplementary_table_s3.xlsx-Pathway_genes-Glycosaminoglycan_synthesis; mjy039_supplementary_table_s1.xlsx-ECM_glycosaminoglycan-Cancer
Caption: aminoacyl-tRNA synthesis, nucleotide synthesis, base-excision repair, and glyoxylate and dicarboxylate metabolism, as shown in **Supplementary Table S3**  Click here for additional data file

Genes (7): POLH, POLI, POLK, POLL, POLM, POLN, POLQ
Column: mjy039_supplementary_table_s3.xlsx-Pathway_genes-DNA_repair_polymerase
Caption: aminoacyl-tRNA synthesis, nucleotide synthesis, base-excision repair, and glyoxylate and dicarboxylate metabolism, as shown in **Supplementary Table S3**  Click here for additional data file

Genes (13): POLA1, POLA2, POLB, POLD1, POLD2, POLD3, POLD4, POLDIP2, POLDIP3, POLE, POLE2, POLE3, POLE4
Column: mjy039_supplementary_table_s3.xlsx-Pathway_genes-DNA_polimerase
Caption: aminoacyl-tRNA synthesis, nucleotide synthesis, base-excision repair, and glyoxylate and dicarboxylate metabolism, as shown in **Supplementary Table S3**  Click here for additional data file

Genes (78): CAVIN1, CBX3, CCNH, CDK7, EHMT2, ERCC2, ERCC3, ERCC6, GTF2H1, GTF2H2, GTF2H3, GTF2H4, H2AC14, H2AC18, H2AC19, H2AC20, H2AC4, H2AC6, H2AC7, H2AC8, H2AX, H2AZ1, H2BC1, H2BC11, H2BC12, H2BC13, H2BC14, H2BC15, H2BC17, H2BC21, H2BC26, H2BC3, H2BC5, H2BC9, H3-3A, H3-3B, H3C1, H3C10, H3C11, H3C12, H3C13, H3C14, H3C15, H3C2, H3C3, H3C4, H3C6, H3C7, H3C8, H4C1, H4C11, H4C12, H4C13, H4C14, H4C15, H4C16, H4C2, H4C3, H4C4, H4C5, H4C6, H4C8, H4C9, KAT2B, MAPK3, MBD2, MNAT1, POLR1A, POLR1B, POLR1C, POLR1D, POLR2H, POLR2K, RRN3, TAF1A, TAF1B, TAF1C, UBTF
Column: mjy039_supplementary_table_s3.xlsx-Pathway_genes-REACTOME_RNA_POL_I_TRANSCRIPTION
Caption: aminoacyl-tRNA synthesis, nucleotide synthesis, base-excision repair, and glyoxylate and dicarboxylate metabolism, as shown in **Supplementary Table S3**  Click here for additional data file

Genes (27): CCNA1, CCNA2, CCNB1, CCNB2, CCNB3, CCND1, CCNE1, CCNE2, CDC20, CDC23, CDC25A, CDC25B, CDC25C, CDC45, CDC6, CDC7, CDK1, CDK10, CDK11A, CDK11B, CDK16, CDK2, CDK20, CDK2AP1, CDK2AP2, CDK3, CDK4
Column: mjy039_supplementary_table_s3.xlsx-Pathway_genes-Cell_cycle
Caption: aminoacyl-tRNA synthesis, nucleotide synthesis, base-excision repair, and glyoxylate and dicarboxylate metabolism, as shown in **Supplementary Table S3**  Click here for additional data file

Genes (23): MMP1, MMP10, MMP11, MMP12, MMP13, MMP14, MMP15, MMP16, MMP17, MMP19, MMP2, MMP20, MMP21, MMP23B, MMP24, MMP25, MMP26, MMP27, MMP28, MMP3, MMP7, MMP8, MMP9
Column: mjy039_supplementary_table_s3.xlsx-Pathway_genes-MMPs
Caption: aminoacyl-tRNA synthesis, nucleotide synthesis, base-excision repair, and glyoxylate and dicarboxylate metabolism, as shown in **Supplementary Table S3**  Click here for additional data file

Genes (25): CCNA1, CCNA2, CCNE1, CCNE2, CDC25A, CDC6, CDK1, CDK2, DYRK1A, E2F1, E2F4, E2F5, HDAC1, LIN37, LIN52, LIN54, LIN9, MYBL2, PCNA, RBBP4, RBL1, RBL2, TFDP1, TFDP2, TOP2A
Column: mjy039_supplementary_table_s3.xlsx-Pathway_genes-Cell_Cycle_G0_Phase
Caption: aminoacyl-tRNA synthesis, nucleotide synthesis, base-excision repair, and glyoxylate and dicarboxylate metabolism, as shown in **Supplementary Table S3**  Click here for additional data file

Genes (38): CCND1, CCND2, CCND3, CCNH, CDK4, CDK6, CDK7, CDKN1A, CDKN1B, CDKN2A, CDKN2B, CDKN2C, CDKN2D, CKS1B, CUL1, E2F1, E2F2, E2F3, E2F4, E2F5, MNAT1, PPP2CA, PPP2CB, PPP2R1A, PPP2R1B, PPP2R2A, PPP2R3B, RB1, RBL1, RBL2, RPS27A, SKP1, SKP2, TFDP1, TFDP2, UBA52, UBB, UBC
Column: mjy039_supplementary_table_s3.xlsx-Pathway_genes-Cell_Cycle_G1_Phase
Caption: aminoacyl-tRNA synthesis, nucleotide synthesis, base-excision repair, and glyoxylate and dicarboxylate metabolism, as shown in **Supplementary Table S3**  Click here for additional data file

Genes (16): ATM, CCNE1, CCNE2, CDC25A, CDK2, CDKN1A, CDKN1B, CHEK1, CHEK2, COP1, MDM2, RPS27A, TP53, UBA52, UBB, UBC
Column: mjy039_supplementary_table_s3.xlsx-Pathway_genes-Cell_Cycle_G1_S_checkpoint
Caption: aminoacyl-tRNA synthesis, nucleotide synthesis, base-excision repair, and glyoxylate and dicarboxylate metabolism, as shown in **Supplementary Table S3**  Click here for additional data file

Genes (81): APEX1, CCNA1, CCNA2, CCND1, CCNE1, CCNE2, CCNH, CDC25A, CDC25B, CDC45, CDC6, CDCA5, CDK2, CDK4, CDK7, CDKN1A, CDKN1B, CDT1, CKS1B, CUL1, DNA2, ESCO1, ESCO2, FEN1, FZR1, GINS1, GINS2, GINS3, GINS4, LIG1, MAX, MCM2, MCM3, MCM4, MCM5, MCM6, MCM7, MCM8, MNAT1, MYC, ORC1, ORC2, ORC3, ORC4, ORC5, ORC6, PCNA, PDS5A, PDS5B, POLA1, POLA2, POLD1, POLD2, POLD3, POLD4, POLE, POLE2, PRIM1, PRIM2, RAD21, RB1, RFC1, RFC2, RFC3, RFC4, RFC5, RPA1, RPA2, RPA3, RPS27A, SKP1, SKP2, SMC1A, SMC3, STAG1, STAG2, UBA52, UBB, UBC, WAPL, WEE1
Column: mjy039_supplementary_table_s3.xlsx-Pathway_genes-Cell_Cycle_S_Phase
Caption: aminoacyl-tRNA synthesis, nucleotide synthesis, base-excision repair, and glyoxylate and dicarboxylate metabolism, as shown in **Supplementary Table S3**  Click here for additional data file

Genes (5): CCNA1, CCNA2, CDK2, E2F1, E2F3
Column: mjy039_supplementary_table_s3.xlsx-Pathway_genes-Cell_Cycle_G2_Phase
Caption: aminoacyl-tRNA synthesis, nucleotide synthesis, base-excision repair, and glyoxylate and dicarboxylate metabolism, as shown in **Supplementary Table S3**  Click here for additional data file

Genes (88): ABRAXAS1, ATM, ATR, ATRIP, BABAM1, BABAM2, BARD1, BRCA1, BRCC3, CCNB1, CCNB2, CDC25A, CDC25C, CDC45, CDC6, CDC7, CDK1, CDK2, CHEK1, CHEK2, CLSPN, DBF4, H2AX, H2BC1, H2BC11, H2BC12, H2BC12L, H2BC13, H2BC14, H2BC15, H2BC17, H2BC21, H2BC26, H2BC3, H2BC5, H2BC9, H3-4, H4C1, HERC2, HUS1, KAT5, MCM10, MCM2, MCM3, MCM4, MCM5, MCM6, MCM7, MCM8, MDC1, MRE11, NBN, NSD2, ORC1, ORC2, ORC3, ORC4, ORC5, ORC6, PIAS4, PKMYT1, RAD1, RAD17, RAD50, RAD9A, RAD9B, RFC2, RFC3, RFC4, RFC5, RNF168, RNF8, RPA1, RPA2, RPA3, SFN, SUMO1, TP53BP1, UBE2N, UBE2V2, UIMC1, WEE1, YWHAB, YWHAE, YWHAG, YWHAH, YWHAQ, YWHAZ
Column: mjy039_supplementary_table_s3.xlsx-Pathway_genes-Cell_Cycle_G2_M_checkpoint
Caption: aminoacyl-tRNA synthesis, nucleotide synthesis, base-excision repair, and glyoxylate and dicarboxylate metabolism, as shown in **Supplementary Table S3**  Click here for additional data file

Genes (220): AAAS, AHCTF1, ANAPC1, ANAPC10, ANAPC11, ANAPC2, ANAPC4, ANAPC5, ANAPC7, ANKLE2, ARPP19, AURKB, B9D2, BANF1, BIRC5, BLZF1, BUB1, BUB1B, BUB3, CCNB1, CCNB2, CDC16, CDC20, CDC23, CDC26, CDC27, CDCA5, CDCA8, CDK1, CENPA, CENPC, CENPE, CENPF, CENPH, CENPI, CENPK, CENPL, CENPM, CENPN, CENPO, CENPP, CENPQ, CENPT, CENPU, CKAP5, CLASP1, CLASP2, CLIP1, CNEP1R1, CSNK2A1, CSNK2A2, CSNK2B, CTDNEP1, DSN1, EMD, ENSA, ERCC6L, ESPL1, FBXO5, GOLGA2, GORASP1, GORASP2, H2AB1, H2AC14, H2AC18, H2AC20, H2AC4, H2AC6, H2AC7, H2AX, H2AZ1, H2BC1, H2BC11, H2BC12, H2BC12L, H2BC13, H2BC14, H2BC15, H2BC17, H2BC21, H2BC26, H2BC3, H2BC5, H2BC9, H3-3A, H3-4, H3C1, H3C15, H4C1, HDAC8, INCENP, ITGB3BP, KIF18A, KIF20A, KIF23, KIF2A, KIF2B, KIF2C, KMT5A, KNL1, KNTC1, LEMD2, LEMD3, LMNA, LMNB1, LPIN1, LPIN2, LPIN3, MAD1L1, MAD2L1, MAPK1, MAPK3, MAPRE1, MASTL, MAU2, MCPH1, MIS12, NCAPD2, NCAPD3, NCAPG, NCAPG2, NCAPH, NCAPH2, NDC80, NDE1, NDEL1, NEK6, NEK7, NEK9, NIPBL, NSL1, NUDC, NUF2, NUP107, NUP133, NUP153, NUP155, NUP160, NUP188, NUP205, NUP210, NUP214, NUP35, NUP37, NUP42, NUP43, NUP50, NUP54, NUP58, NUP62, NUP85, NUP88, NUP93, NUP98, PAFAH1B1, PDS5A, PDS5B, PHF8, PLK1, PMF1, POM121, PPP1CC, PPP2CA, PPP2CB, PPP2R1A, PPP2R1B, PPP2R2A, PPP2R2D, PPP2R5A, PPP2R5B, PPP2R5C, PPP2R5D, PPP2R5E, PRKCA, PRKCB, PTTG1, RAB1A, RAB1B, RAB2A, RAD21, RAE1, RANBP2, RANGAP1, RB1, RCC2, RPS27, RPS27A, SEC13, SEH1L, SET, SGO1, SGO2, SKA1, SKA2, SMC1A, SMC2, SMC3, SMC4, SPC24, SPC25, SPDL1, STAG1, STAG2, TAOK1, TMPO, TPR, UBA52, UBB, UBC, UBE2C, UBE2D1, UBE2E1, USO1, VRK1, VRK2, WAPL, XPO1, ZW10, ZWILCH, ZWINT
Column: mjy039_supplementary_table_s3.xlsx-Pathway_genes-Cell_Cycle_M_Phase
Caption: aminoacyl-tRNA synthesis, nucleotide synthesis, base-excision repair, and glyoxylate and dicarboxylate metabolism, as shown in **Supplementary Table S3**  Click here for additional data file

Genes (44): CERT1, COL10A1, COL11A1, COL11A2, COL12A1, COL13A1, COL14A1, COL15A1, COL16A1, COL17A1, COL18A1, COL19A1, COL1A1, COL1A2, COL20A1, COL21A1, COL22A1, COL23A1, COL24A1, COL25A1, COL27A1, COL28A1, COL2A1, COL3A1, COL4A1, COL4A2, COL4A3, COL4A4, COL4A5, COL4A6, COL5A1, COL5A2, COL5A3, COL6A1, COL6A2, COL6A3, COL6A5, COL6A6, COL7A1, COL8A1, COL8A2, COL9A1, COL9A2, COL9A3
Column: mjy039_supplementary_table_s3.xlsx-Pathway_genes-Collagen
Caption: aminoacyl-tRNA synthesis, nucleotide synthesis, base-excision repair, and glyoxylate and dicarboxylate metabolism, as shown in **Supplementary Table S3**  Click here for additional data file

Genes (91): ANAPC11, BRCA1, BRIP1, CDC20, CDC34, CIAO1, CIAO2B, CIAPIN1, CPSF3, CPSF4, DAZAP1, ELOB, ELOC, ENO1, EXOSC1, EXOSC2, EXOSC4, EXOSC5, EXOSC7, EXOSC8, EXOSC9, GCLC, GCLM, GPX2, GPX3, HMOX1, HMOX2, LSM2, LSM4, LSM5, LSM7, MAGOH, MAGOHB, MMS19, NAA38, NCBP1, NDOR1, NQO1, NUBP1, NUBP2, NXT1, PABPN1, PNPT1, POLD1, POMP, PPP1CA, PPP2R3B, PRDX1, PRDX2, PRDX3, PRDX4, PRDX5, PRDX6, PRPF19, PSMA1, PSMA2, PSMA3, PSMA4, PSMA5, PSMA6, PSMA7, PSMB1, PSMB2, PSMB3, PSMB4, PSMB5, PSMB7, PSMC1, PSMC3, PSMC4, PSMC5, PSMC6, PSMD13, PSMD14, PSMD3, PSMD4, PSMD8, PSME2, PYM1, RNF7, RNPS1, RTEL1, SOD1, SOD2, SOD3, TXNL1, TXNRD1, UBE2C, UBE2J2, UBE2M, UBE2S
Column: mjy039_supplementary_table_s4.xlsx-Cytosolic_Fention_reaction-Cytosolic_Fenton_reaction_related_genes; mjy039_supplementary_table_s4.xlsx-Cytosolic_Fention_reaction-Unnamed_16
Caption: the 12 cancer types are ensured. Detailed information of the analysis is given in **Supplementary Table S4**  Click here for additional data file

Genes (104): ABCB7, ABCE1, ACO1, ACO2, AIFM3, ALAD, ALAS1, ALAS2, BCS1L, BOLA3, BRIP1, CDK5RAP1, CDKAL1, CIAO1, CIAO2A, CIAO2B, CIAO3, CIAPIN1, CISD1, CISD2, CISD3, CLPP, CPOX, CYC1, DDX11, DNA2, DPYD, ELP3, ERCC2, ETFDH, FDX1, FDX2, FDXR, FECH, FXN, GLRX2, GLRX3, GLRX5, GPX1, GPX4, GRPEL1, GRPEL2, GSR, HMBS, HSCB, HSPA9, HTRA2, IMMP1L, IREB2, ISCA1, ISCA2, ISCU, LIAS, LONP1, LYRM4, MOCS1, MUTYH, NDUFS1, NDUFS2, NDUFS3, NDUFS4, NDUFS6, NDUFS7, NDUFS8, NDUFV1, NDUFV2, NFS1, NFU1, NTHL1, NUBP1, NUBP2, NUBPL, OMA1, PMPCA, PMPCB, POLA1, POLD1, POLE, PPAT, PPOX, PRIM2, REV3L, RFESD, RSAD1, RSAD2, RTEL1, SDHA, SDHAF1, SDHB, SDHC, SDHD, SLC25A2, ST13, THOP1, TST, TXN, TXN2, TXNRD2, TYW1, UQCR11, UQCRFS1, UROD, UROS, XDH
Column: mjy039_supplementary_table_s4.xlsx-Mitochondrial_Fenton_reaction-Mitochondrial_Fenton_reaction_related_genes; mjy039_supplementary_table_s4.xlsx-Mitochondrial_Fenton_reaction-Unnamed_16
Caption: the 12 cancer types are ensured. Detailed information of the analysis is given in **Supplementary Table S4**  Click here for additional data file

Genes (96): ALG1, ALG10, ALG10B, ALG12, ALG13, ALG14, ALG2, ALG3, ALG5, ALG6, ALG8, ALG9, B3GNT6, B4GALT1, B4GALT2, B4GALT3, B4GALT5, C1GALT1, C1GALT1C1, DAD1, DDOST, DOLPP1, DPAGT1, DPM1, DPM2, DPM3, FUT8, GALNT1, GALNT10, GALNT11, GALNT12, GALNT13, GALNT14, GALNT17, GALNT2, GALNT3, GALNT4, GALNT5, GALNT6, GALNT7, GALNT8, GALNT9, GALNTL5, GALNTL6, GANAB, GCNT1, GCNT3, GCNT4, LOX, LOXL2, MAN1A1, MAN1A2, MAN1B1, MAN1C1, MAN2A1, MAN2A2, MGAT1, MGAT2, MGAT3, MGAT4A, MGAT4B, MGAT5, MGAT5B, MMP1, MMP10, MMP11, MMP12, MMP13, MMP14, MMP15, MMP16, MMP17, MMP19, MMP2, MMP20, MMP21, MMP24, MMP25, MMP26, MMP27, MMP28, MMP3, MMP7, MMP8, MMP9, MOGS, RFT1, RPN1, RPN2, ST3GAL1, ST3GAL2, ST6GAL1, ST6GALNAC1, STT3A, STT3B, TUSC3
Column: mjy039_supplementary_table_s4.xlsx-ECM_Fenton_reaction-Extracellular_Fenton_reaction_related_genes; mjy039_supplementary_table_s4.xlsx-ECM_Fenton_reaction-Unnamed_16
Caption: the 12 cancer types are ensured. Detailed information of the analysis is given in **Supplementary Table S4**  Click here for additional data file

Genes (12): GPX3, NCF2, NOX1, NOX4, NOXA1, NOXO1, SLC25A14, SLC25A37, SLC25A5, SLC25A6, SOD3, VDAC1
Column: mjy039_supplementary_table_s4.xlsx-Other_stories_related-Extracellular_Fenton_reaction_related_genes; mjy039_supplementary_table_s4.xlsx-Other_stories_related-Unnamed_16
Caption: the 12 cancer types are ensured. Detailed information of the analysis is given in **Supplementary Table S4**  Click here for additional data file

Genes (64): ALYREF, ANAPC11, BRCA1, CDC20, CDC34, CPSF3, CPSF4, DAZAP1, ELOB, ELOC, ENO1, EXOSC1, EXOSC2, EXOSC4, EXOSC5, EXOSC7, EXOSC8, EXOSC9, LSM2, LSM4, LSM5, LSM7, MAGOH, MAGOHB, NAA38, NCBP1, NXT1, PABPN1, PNPT1, POMP, PPP1CA, PPP2R3B, PRPF19, PSMA1, PSMA2, PSMA3, PSMA4, PSMA5, PSMA6, PSMA7, PSMB1, PSMB2, PSMB3, PSMB4, PSMB5, PSMB7, PSMC1, PSMC3, PSMC4, PSMC5, PSMC6, PSMD13, PSMD14, PSMD3, PSMD4, PSMD8, PSME2, PYM1, RNF7, RNPS1, UBE2C, UBE2J2, UBE2M, UBE2S
Column: mjy039_supplementary_table_s1.xlsx-CY_model_used_genes-Cytosolic_protein_damage_genes; mjy039_supplementary_table_s1.xlsx-CY_model_selected_genes-Cytosolic_protein_damage_gene
Caption: the most consistent relationships across the cancers, with the detailed gene lists given in **Supplementary Table S1**  Click here for additional data file

Genes (11): ABCB7, BRIP1, CIAO1, CIAO2B, CIAPIN1, MMS19, NDOR1, NUBP1, NUBP2, POLD1, RTEL1
Column: mjy039_supplementary_table_s1.xlsx-CY_model_used_genes-Cytosolic_iron_sulfur_clustering_synthesis_genes
Caption: the most consistent relationships across the cancers, with the detailed gene lists given in **Supplementary Table S1**  Click here for additional data file

Genes (11): HMOX1, HMOX2, NCF2, NCF4, NOX1, NOX4, NOX5, NOXA1, NOXO1, PRDX2, PRDX4
Column: mjy039_supplementary_table_s1.xlsx-CY_model_used_genes-Cytosolic_H2O2_anti-oxidant_genes
Caption: the most consistent relationships across the cancers, with the detailed gene lists given in **Supplementary Table S1**  Click here for additional data file

Genes (86): ADH1A, ADH1B, ADH1C, ADH4, ADH6, ADH7, AKR1B1, AKR1B10, AKR1C1, AKR1C2, AKR1C3, AKR1C4, ALDH1A1, ALDH1A2, ALDH1A3, ALDH3A1, ALDH3B1, ALDH3B2, ART1, ART3, ART4, ART5, BDH2, BLVRA, BLVRB, BST1, CD38, CRYL1, CRYZ, CYP39A1, CYP46A1, CYP4F2, CYP4F3, CYP51A1, CYP7A1, CYP7B1, CYP8B1, DHPS, DUOX1, DUOX2, FAXDC2, FDFT1, FMO1, FMO2, FMO3, FMO4, FMO5, GAPDH, GAPDHS, GPD1L, GRHPR, H6PD, HPGD, HSD17B1, HSD17B12, HSD17B2, HSD17B6, HSD17B7, HSD17B8, HSD3B7, IMPDH1, IMPDH2, LDHAL6A, LDHC, MDH2, MSMO1, MTHFR, MTRR, NADK, NOS2, NOS3, NQO1, NSDHL, NUDT12, PHGDH, PTGR1, PTGR2, PYCR2, PYCR3, SC5D, SDR16C5, SIRT6, SLC23A1, SLC23A2, UGDH, XDH
Column: mjy039_supplementary_table_s1.xlsx-CY_model_used_genes-Cytosolic_NAD_P_H_dehydrogenase
Caption: the most consistent relationships across the cancers, with the detailed gene lists given in **Supplementary Table S1**  Click here for additional data file

Genes (9): CYBA, CYBB, NCF2, NOX1, SOD1, SOD2, VDAC1, VDAC2, VDAC3
Column: mjy039_supplementary_table_s1.xlsx-CY_model_used_genes-Exogeneouse_superoxide_synthesis_genes
Caption: the most consistent relationships across the cancers, with the detailed gene lists given in **Supplementary Table S1**  Click here for additional data file

Genes (16): CYBRD1, FRRS1, FTH1, FTHL17, FTL, FTMT, SLC11A2, SLC39A14, SLC40A1, STEAP1, STEAP2, STEAP3, STEAP4, TF, TFR2, TFRC
Column: mjy039_supplementary_table_s1.xlsx-CY_model_used_genes-Cytosolic_iron_ion_transporter_genes
Caption: the most consistent relationships across the cancers, with the detailed gene lists given in **Supplementary Table S1**  Click here for additional data file

Genes (9): AFG3L2, CLPP, HTRA2, IMMP1L, LONP1, OMA1, PMPCA, PMPCB, THOP1
Column: mjy039_supplementary_table_s1.xlsx-MT_model_used_genes-Mitochondrial_protein_damage_genes; mjy039_supplementary_table_s1.xlsx-MT_model_selected_genes-Unnamed_1
Caption: the most consistent relationships across the cancers, with the detailed gene lists given in **Supplementary Table S1**  Click here for additional data file

Genes (96): ABCB7, ABCE1, ACO1, ACO2, AIFM3, ALAD, ALAS1, ALAS2, BCS1L, BOLA3, BRIP1, CDK5RAP1, CDKAL1, CIAO1, CIAO2A, CIAO2B, CIAO3, CIAPIN1, CISD1, CISD2, CISD3, CPOX, CYC1, DDX11, DNA2, DPYD, ELP3, ERCC2, ETFDH, EXO5, FDX1, FDX2, FDXR, FECH, FXN, GLRX2, GLRX3, GLRX5, GRPEL1, GRPEL2, HMBS, HSCB, HSPA9, IBA57, IREB2, ISCA1, ISCA2, ISCU, LIAS, LYRM4, MOCS1, MUTYH, NDUFS1, NDUFS2, NDUFS3, NDUFS4, NDUFS5, NDUFS6, NDUFS7, NDUFS8, NDUFV1, NDUFV2, NFS1, NFU1, NTHL1, NUBP1, NUBP2, NUBPL, POLA1, POLD1, POLE, PPAT, PPOX, PRIM2, REV3L, RFESD, RSAD1, RSAD2, RTEL1, SDHA, SDHAF1, SDHAF3, SDHAF4, SDHB, SDHC, SDHD, ST13, TAF1, TST, TYW1, TYW1B, UQCR11, UQCRFS1, UROD, UROS, XDH
Column: mjy039_supplementary_table_s1.xlsx-MT_model_used_genes-Mitochondrial_iron_sulfur_clustering_synthesis_genes
Caption: the most consistent relationships across the cancers, with the detailed gene lists given in **Supplementary Table S1**  Click here for additional data file

Genes (6): GPX1, GPX4, GSR, TXN, TXN2, TXNRD2
Column: mjy039_supplementary_table_s1.xlsx-MT_model_used_genes-Mitochondrial_H2O2_anti-oxidant_genes
Caption: the most consistent relationships across the cancers, with the detailed gene lists given in **Supplementary Table S1**  Click here for additional data file

Genes (21): DLAT, DLD, DLST, FH, IDH1, IDH2, MDH1, MDH2, ME2, ME3, MPC1, MPC2, MTHFD2, PDHA1, PDHA2, PDHB, SHMT2, SOD2, VDAC1, VDAC2, VDAC3
Column: mjy039_supplementary_table_s1.xlsx-MT_model_used_genes-Mitochondrial_NAD_P_H_dehydrogenase
Caption: the most consistent relationships across the cancers, with the detailed gene lists given in **Supplementary Table S1**  Click here for additional data file

Genes (6): NCF1, NCF2, NCF4, NOXA1, NOXO1, SOD1
Column: mjy039_supplementary_table_s1.xlsx-MT_model_used_genes-Exogeneouse_superoxide_synthesis_genes
Caption: the most consistent relationships across the cancers, with the detailed gene lists given in **Supplementary Table S1**  Click here for additional data file

Genes (5): ALAS1, ALAS2, ISCU, SLC25A28, SLC25A37
Column: mjy039_supplementary_table_s1.xlsx-MT_model_used_genes-Mitochondrial_iron_ion_transporter_genes
Caption: the most consistent relationships across the cancers, with the detailed gene lists given in **Supplementary Table S1**  Click here for additional data file

Paper: PMC6231523
